Paper: PMC7846773
Source: Rummagene, which extracts columns of genes from supplementary tables. Genes are given as human symbols even where the study used another organism, and not in the table's order.

Column: 41467_2021_20928_MOESM9_ESM.xlsx-Sheet1-Unnamed_2
Caption: were performed as described20. Antibodies used for ChIP include: p53 Abs (DO1 and FL-393, sc-12**6**)  Supplementary Data 6
Genes (5): CCNA2 CCND2 EGR1 EIF3C TCEAL1

Column: 41467_2021_20928_MOESM3_ESM.xlsx-Sheet1-Supplemetary_Table_1_Abbreviated_list_of_genes_that_are_activated_by_p53-R273H_and_require_an_intact_transactivation_domain
Caption: To determine if GOF p53-mediated gene upregulation requires an intact TAD, we generated H**1**  Supplementary Data 1
Genes (49): ANXA10 CCL20 CCNA2 CCND2 CDH26 CHEK1 DLK1 DNER EGR1 EGR2 FGF14 FOXN4 GDF15 GDF6 GH2 IGFBP2 IL10RA IL11 IL18 IL18R1 IL1R1 ITGBL1 KLF1 KLF14 KLF2 L1CAM LMTK1 MCAM NFKB2 NKX2-1 NTRK1 NXF3 PALM3 PTTG2 RBP3 RFX4 ROBO2 SDC1 SHH SIM2 SLA2 SNAI1 SOX30 TACR1 TACR3 TERT TMT1A WNT16 WNT9A

Column: 41467_2021_20928_MOESM4_ESM.xlsx-Sheet1-Supplementary_Table_2_Complete_list_of_genes_that_are_activated_by_p53-R273H_and_require_an_intact_transactivation_domain
Caption: To determine if GOF p53-mediated gene upregulation requires an intact TAD, we generated H1**2**  Supplementary Data 2
Genes (428): ABCC9 ABCG2 ABHD12B ADAM32 ADAMTS7 ADAMTS8 ADGRE2 ADGRL2 ADGRL3 ADH1B AGTR1 ALOXE3 ANGPTL3 ANKRD22 ANKRD30A ANKRD39 ANKRD45 ANO9 ANXA10 APOBR APOC1 AQP7 ARHGDIG ARL13A ARPC4-TTLL3 ARPIN-AP3S2 ATOX1 B3GALT5 BAALC BACE2 BAMBI BCAS1 BCHE BEX4 BHLHA15 BMP7 BOLL BRINP3 BTBD16 C16orf96 C19orf73 C1QTNF5 C2orf66 C3orf49 CACNA1E CBFA2T3 CC2D2B CCDC169-SOHLH2 CCL20 CCNA2 CCND2 CD19 CD200 CD36 CD72 CDH26 CELF4 CFAP300 CFAP43 CFHR3 CFHR4 CGB1 CGB2 CHADL CHEK1 CHRM5 CIB3 CIITA CIMAP1D CIMIP5 CLDN16 CLDN18 CNIH2 COL11A1 COL1A1 COL26A1 COL9A2 COL9A3 COMP CPED1 CPT1C CR1L CRB1 CRIP1 CRLF1 CRYAA CSDC2 CSHL1 CST7 CTAGE15 CTXN2 CXADR CYBA CYFIP1 DCT DDN DDX43 DIRAS1 DLK1 DLL4 DMBT1 DMTN DNAAF1 DNAH12 DNER DPP4 EDNRB EFCAB8 EFHC2 EGR1 EGR2 EIF3C ENO4 ENPP3 ENTPD1 ENTPD8 EPHA6 EPX EVX2 FAM107B FAM13C FAM151B FAM186A FAM209B FAM3C FGF14 FLG FLRT3 FMN2 FNDC11 FNDC7 FOXN4 FRMPD1 FUT2 FZD9 GABRG1 GALNT15 GDF15 GDF6 GGTA1 GH2 GHRL GJA1 GJA3 GNG3 GNGT1 GOLGA6L2 GOLGA6L7 GOLGA8G GPM6B GPR132 GRM2 GRM8 GSG1L GSTT4 H2AC12 H2BC13 H2BC17 H3C12 H3C13 H3C8 H4C3 HAS2 HHIPL2 HHLA2 HLA-DRB1 HMCN2 HNF4G HNMT HOXD10 HRNR IFIT1B IGFBP2 IGFN1 IGLL1 IL10RA IL11 IL17D IL18 IL18R1 IL1R1 INO80C INPP5D IQCF1 ISLR ITGBL1 ITIH2 KALRN KBTBD11 KCNA7 KCNJ4 KCNJ5 KCNK3 KCNK7 KIF1A KLF1 KLF14 KLF15 KLF2 KLHL14 KPNA7 KRT3 KRTAP5-1 L1CAM LDHAL6B LHB LIN28A LIPC LMO3 LMTK1 LOC100996401 LPAR1 LRRC34 LRRC4B LRRC4C LRRC63 LRRC66 LRRN2 LRRN4 LTF LYPD6B LYRM9 LYZ MARVELD3 MATN4 MCAM MDK MGST1 MILR1 MINAR2 MIXL1 MKRN3 MTMR7 MYBPC2 NAALADL2 NACAD NALCN NAP1L2 NBPF11 NCF1 NEDD8-MDP1 NEUROD1 NFKB2 NIPA1 NIPA2 NKAIN3 NKIRAS1 NKX2-1 NLRC3 NLRP2 NPHS1 NPR2 NPTX2 NR0B1 NT5C1B-RDH14 NTF4 NTRK1 NTSR1 NXF2 NXF2B NXF3 OPN1SW OR2A4 OR2A7 OR2H2 OR2L3 OR2L8 OVCH1 PALM3 PARVG PCDHB4 PCDHGA11 PCDHGB5 PCDHGB7 PCED1B PDE4B PDZD2 PGBDF PGF PHOSPHO1 PIANP PLA2G4A PLAC9 PLCB2 PLD4 PLPP4 PLPPR4 PLTP PLXNB3 PMF1-BGLAP PNCK PNPLA4 POTEG POU5F1B PPIAL4E PROZ PRR35 PRRT4 PTGDS PTHLH PTPRN PTPRN2 PTPRR PTPRZ1 PTTG2 PYGM RASSF5 RBP2 RBP3 RBPMS REM2 RFX4 RGPD3 RGS16 RGS2 RGS4 RHBDL1 RHCE RNF128 RNF224 ROBO2 RPE65 RPGRIP1 RPS4Y1 RTEL1 RTL9 RXFP4 S100A16 SACK1H SAMD14 SDC1 SEMA3C SEMA3F SEMA3G SEMA4C SERINC2 SERPINA5 SERPINB2 SERPINE3 SGCA SHH SIGLEC15 SIM2 SLA2 SLC10A5 SLC12A7 SLC13A4 SLC14A1 SLC16A11 SLC22A31 SLC37A1 SLC45A1 SLC46A1 SLC5A11 SLC60A1 SLC6A12 SMARCD3 SMIM2 SNAI1 SNX22 SNX32 SORBS2 SOX17 SOX30 SPARC SPATA1 SPON1 SPP1 SRPX2 SRRM3 SSC4D STARD6 STH SULT2B1 SYCE3 SYNPO2 SYTL2 TACR1 TACR3 TBC1D3B TBC1D3H TERT TEX19 TEX29 THEMIS2 THSD4 TLX3 TM4SF18 TMEM178A TMEM238 TMEM270 TMEM81 TMT1A TNFSF13B TPPP3 TPSAB1 TPSB2 TRIL TRPV3 TSACC TSPO2 TTC29 TTC9B TUBGCP5 TYRP1 UCN2 VAT1L VCX VCX2 VCX3A VCX3B VGLL3 VIL1 VWA3B WIF1 WNT16 WNT6 WNT9A XKRX XYLT1 ZCCHC12 ZCCHC24 ZFYVE28 ZNF385D ZNF479 ZNF660 ZNF735 ZSCAN5B

Column: 41467_2021_20928_MOESM11_ESM.xlsx-Supp_Figure_2B-Unnamed_0
Genes (5): CCNA2 CCND2 EGR1 EIF3C GAPDH
